Paper: PMC5955135
Source: Rummagene, which extracts columns of genes from supplementary tables. Genes are given as human symbols even where the study used another organism, and not in the table's order.

Column: oncotarget-09-22184.nxml--Genes
Caption: of miRNAs involved in those pathways revealed potential methylation targets in NB, namely, cluster **3**  Hypermethylated miRs and their targets in NBSOX2MYCTGFβ, MAPK1, LRG1, ROCK1AKT2CAR
Genes (10): ABCB1, CADM1, CASP8, CD44, EMP3, PHOX2B, PTCH1, PYCARD, SFRP1, ZMYND10

Column: oncotarget-09-22184.nxml--Methylated_gene_s
Caption: of miRNAs involved in those pathways revealed potential methylation targets in NB, namely, cluster **3**  Hypermethylated miRs and their targets in NBSOX2MYCTGFβ, MAPK1, LRG1, ROCK1AKT2CAR
Genes (5): FOLH1, FOXP1, MYOD1, RB1, THBS1
